Gene lists read by software from the paper's tables and supplementary files (Rummagene). Names were converted to human gene symbols, whatever the organism studied; row order is not kept.

Genes (6): GLI1, PTCH1, GLI3, GLI2, SMO, ACTB
Column: 41598_2025_33061_MOESM1_ESM.xlsx-Sheet1-Primers_used_in_qPCR

Paper: PMC12830980
